Gene lists read by software from the paper's tables and supplementary files (Rummagene). Names were converted to human gene symbols, whatever the organism studied; row order is not kept.

Genes (6): BAG6, C6orf47, CLIC1, GPANK1, MSH5, PRB3
Column: pgen.1009740.s004.xlsx-Het_x_Het_exp_FIG_6-Unnamed_0
Caption: Raw Data for Figs 1–6, S2 and S3.Includes all raw data points, lists of test statistics and sample sizes.(XLSX)  Click here for additional data file

Paper: PMC8519452
